Paper: PMC2077336
Source: Rummagene, which extracts columns of genes from supplementary tables. Genes are given as human symbols even where the study used another organism, and not in the table's order.

Column: 1471-2407-7-182.nxml--Gene_symbol
Caption: pathways in both ER-positive (Table 3, Table 4) and -negative tumors (Table 5, Table **6**)  Significant genes in the Regulation of G-protein coupled receptor signaling pathway in ER-negative tumorsRGS4RGS16RGS3RGS2GRK5
Genes (36): ABCC5, ADGRA2, AURKA, AVL9, CD44, CDC42BPA, COL2A1, CYCS, DACT1, DNM3, EEF1A2, ELOC, ESPL1, HNRNPA1, LACTB2, MAPKAPK2, MBNL2, ORC6, PDSS2, RACGAP1, RAE1, RECK, RGS4, RPL26L1, RPS6KB1, SRSF11, STAU1, TNFSF13, TRPC1, TUFT1, UCKL1, ZCCHC8, ZEB1, ZFP36L2, ZFPM2, ZNF623

Column: 1471-2407-7-182.nxml--Gene_Symbol
Genes (5): GRK5, RGS16, RGS2, RGS3, RGS4
